Source: Rummagene, which extracts columns of genes from supplementary tables. Genes are given as human symbols even where the study used another organism, and not in the table's order.

Genes (5): BAG6, C6orf47, CLIC1, GPANK1, PRB3
Column: sensors-19-03232.nxml--Unnamed_0
Caption: The sample geometric parameters data contained in the sample groups are shown in **Table 7**  Parameters associated with the crack specimen. (cl × cd, cw = 0.5 mm) (mm)G1G2G3G4G5G6

Paper: PMC6679523
